Paper: PMC10977985
Gene lists read by software from the paper's tables and supplementary files (Rummagene). Names were converted to human gene symbols, whatever the organism studied; row order is not kept.

Column: jci-134-168318-s218.xlsx-Supplementary_Table_S4-Unnamed_1; jci-134-168318-s219.xlsx-Fig6C-Please_refer_to_Supplemental_Table_4
Genes (128): SOCS3, PPP1R3E, GIMAP2, EMB, LAX1, RGS3, TRAF1, EDAR, TTC28, RPS17, RGS1, PABPC3, AK5, ABI3, FHIT, GCNT4, RASGRP2, NUAK2, RPL21, MFGE8, RPS18, CD3G, SLC8B1, SLC22A17, ITGB1, GPR146, PDCD1, RPL31, CACNA1I, TMEM143, CXCR6, MMP28, CSGALNACT1, RPS7, GZMK, ZNF563, LDLRAP1, ISG15, ITGA6, RPL36A, XCL1, CCL3, TMEM63A, PIK3IP1, ID2, SHISA5, PASK, LEF1, LETMD1, ACTN1, TCF7, DPEP2, BEX3, RPL12, PLCL1, TXK, ID3, SLAMF6, FCMR, ACACB, ADPRM, ARL6IP1, TMEM45B, CD160, STAT1, RPSA, FBLN5, VSIG1, RPS2, EVI2A, JUN, IL7R, VIPR1, GAL3ST4, RPLP0, RPS29, ATG9B, HPCAL4, IL24, SH2D2A, VMP1, SH3YL1, PTGER4, TCEA3, PRAG1, CD9, NR4A2, ADD3, GIMAP7, EFHD2, DUSP2, RPS26, PTPN22, TAPBPL, LAG3, SESN3, SLC16A10, TNFSF8, PLAC8, TMEM204, RASA3, DBP, GZMA, RPS19, CD7, HEMGN, EPHX2, ATM, KLF2, APBA2, CXCL10, GZMB, CYSLTR1, CD8A, SELL, SULT1B1, NOG, LTB, RPS20, MBNL1, GPR183, SERINC5, ZBTB18, RPS28, ITPKB, RPL35, RPL13, GLRX

Column: jci-134-168318-s219.xlsx-Fig6D-Pearson_correlation_coefficient_r
Genes (22): IL2, VEGFA, IL7, IL1B, CCL5, CCL4, CXCL8, CSF3, IL17A, IFNG, HGF, CXCL9, IL4, IL6, IL10, IL22, CSF2, IL13, CCL17, CCL2, TGFB1, IL5
